Source: Rummagene, which extracts columns of genes from supplementary tables. Genes are given as human symbols even where the study used another organism, and not in the table's order.

Genes (13): CACUL1 CD1C CDCA7 CHADL ETNPPL FERD3L GCM1 HIP1 HORMAD2 MOB1B MVB12B PSPC1 ZFHX3
Column: mmc2.xlsx-SURvsNoIN_PDMG-Annotation; mmc2.xlsx-DMGsumary-SURvsNoIN_PDMG_13

Genes (62): ADPRH APBB2 APLNR ARHGAP28 BACH2 BAHCC1 CASP2 CD47 CHADL CUX1 CXCL12 ELMOD2 ERGIC1 GABRA5 GLI3 GLIS3 GNB5 HOXA3 HOXA4 HOXA5 HOXB4 IGF2BP1 IRF2 KIF1B KLF12 MACF1 MAST2 MCC NCK2 NME8 NOTCH1 NOXA1 NUP188 PARP8 PDE4B PDLIM5 PFKFB3 PIWIL1 PKN1 PLEKHM1 PRPF3 PTPRG PTPRT RAP1GDS1 RNGTT SHOC2 SIL1 SLC16A2 SLC44A3 ST6GAL1 STAT1 STON2 TGFBR3 TNPO1 TSNAX URI1 UTRN VAC14 ZBTB46 ZBTB7A ZNF385C ZNF687
Column: mmc2.xlsx-SURvsNoIN_BDMG-Annotation; mmc2.xlsx-DMGsumary-SURvsNoIN_BDMG_63

Genes (41): ADCY7 ARHGAP11A ARHGAP31 ATG13 ATP1B4 ATP6V1G3 CCR8 CD28 CD4 CD8B CLSTN3 CREB3L2 CTLA4 DTL EPSTI1 ERMN HMGB1 HNRNPD ID1 IL10RA IL4I1 LDLRAD4 LGMN LSAMP MMP16 MZB1 NALCN NLRC3 NMRK2 NUP210 P2RX1 PHF19 POLN POU2AF1 PTPRN2 RAD52 RORC SWAP70 TNFRSF8 TUBD1 ZAP70
Column: mmc6.xlsx-IN_vs_NoIN-Gene_name

Genes (29): ADRM1 ATP10A ATP6V1G3 CCR5 CD4 CD40LG CD5 CHADL CTLA4 DDR2 DTL GPR171 HMGB1 HOPX HSPB1 IL2RB IL4I1 ITGA4 ITGB1 LAMB1 LGMN NQO1 NUP210 P2RX1 POU2AF1 RAD52 RRM1 SLC18A2 ZAP70
Column: mmc6.xlsx-IN_vs_SUR-Gene_name

Genes (1021): ABCA5 ABCB1 ABCB11 ABCC8 ABCF2 ABCG1 ABI3 ACAA1 ACADL ACER3 ACOD1 ACSL5 ACTG2 ADA2 ADAM22 ADAMTS18 ADAMTS19 ADAMTS3 ADAMTS6 ADCK1 ADCY7 ADGRL3 ADRA2A ADSS2 AFAP1 AFG2B AFTPH AGR3 AHCY AHR AICDA AKAP17A ALDH1L2 ALDH3B2 ALDOC ANGPTL2 ANKRD1 ANKRD13D ANKRD17 ANKRD28 ANKRD55 ANO1 ANO2 ANTXR1 ANXA5 AP2B1 APLNR AQP3 ARF4 ARHGAP11A ARHGAP19 ARHGAP31 ARHGEF37 ARPP21 ARRDC1 ARSH ASIC4 ASPHD2 ASS1 ASTN1 ASXL3 ATG13 ATG7 ATP1B4 ATP2B1 ATP2B2 ATP6V0D2 ATP6V1G3 AURKA AVEN AVPR1B AZI2 B3GALT1 B3GALT2 B3GALT5 B3GLCT BACE2 BAG1 BAG3 BAMBI BARD1 BATF BBS7 BCL11A BCL2A1 BCL7B BCO1 BCO2 BIRC5 BLVRA BMPR1B BPHL BRINP1 BRINP2 BRWD3 BTN1A1 BUB1 BUB1B C12orf75 C1QC C1QL2 C1QTNF2 C1QTNF5 C1QTNF8 C2CD5 C3orf38 C8B CA8 CABP7 CACHD1 CACNA1B CACNA1D CACNG3 CALB1 CALCOCO2 CALD1 CASP8AP2 CAV1 CAV2 CBFA2T2 CBFA2T3 CBLN2 CBX2 CCDC50 CCL1 CCL17 CCL4 CCNA2 CCNB2 CCNB3 CCNF CCNT2 CCR2 CCR8 CCT8 CD200R1 CD28 CD3D CD3E CD4 CD5 CD6 CD72 CD79B CD8B CDC123 CDC34 CDC42EP3 CDC6 CDCA3 CDCA7 CDCA7L CDH13 CDH19 CDH5 CDK1 CDK2AP1 CDKN3 CDR2 CDS1 CEBPA CEMIP CENPC CENPF CENPH CENPL CENPO CENPQ CENPS CENPT CENPU CENPW CERCAM CERS6 CFD CHAC2 CHEK1 CHIA CHIC1 CHRDL1 CHRNA7 CHRNB4 CHSY3 CHTF8 CIP2A CKAP2 CKS1B CLBA1 CLDN1 CLEC3B CLIC4 CLIC5 CLSTN3 CNMD CNOT4 CNTN3 COL22A1 COL4A1 COL5A1 COL5A2 COLEC10 COLEC12 CORO2B COXFA4L3 CPAP CPE CPXM2 CRACD CREB1 CREB3L2 CRELD1 CRTAC1 CRTAP CRY2 CSF2RA CSNK1G1 CSPG4 CSRP2 CTLA4 CTNNAL1 CTSC CTSO CUBN CXCL12 CXCR4 CYB5R2 CYGB CYP17A1 CYP3A4 CYP3A5 CYP4A22 CYP51A1 CZIB DAPP1 DBN1 DCBLD1 DCK DCLRE1A DCN DCTD DDR2 DDRGK1 DEK DEPDC1 DEPDC1B DFFA DGKB DGKZ DGUOK DHFR DHRS11 DHRSX DIAPH2 DIAPH3 DIP2C DMAC2L DNA2 DNAH3 DNAJC9 DNAL4 DNM3 DNMT3A DONSON DPEP1 DPP6 DPYD DRD4 DSCAM DSCC1 DSEL DSG2 DST DTL DUSP26 DUT E2F1 ECRG4 EDAR EDIL3 EDNRA EFHD2 EFNB1 EIF2A EIF3A ELFN2 ELOVL1 EMB EMILIN2 EML4 ENDOD1 ENKUR ENTPD3 EOMES EPB42 EPHA5 EPHA7 EPSTI1 ERBIN ERCC6L ERMN ESCO2 ETNPPL ETV1 ETV7 EWSR1 EXOC1 EZH2 F10 F2R F5 FABP3 FABP5 FANCD2 FANCF FANCI FAT2 FBLN5 FBN2 FBXO32 FCRL4 FDPS FEN1 FERRY3 FEZ1 FGF9 FGFR1OP2 FGFR3 FHIP1A FHL3 FIBIN FIGN FJX1 FKBP10 FKBP14 FKBP1B FLT1 FNDC3A FOXJ2 FOXM1 FREM1 FRMD5 FRZB FSCN1 FSTL1 FSTL3 FSTL5 FTL FTSJ3 GABRA1 GALNT18 GAPDH GAR1 GART GCH1 GDF9 GET4 GFI1 GFOD2 GFRA2 GFRA4 GGACT GINS1 GINS2 GJA1 GLCE GLMN GM2A GMNN GNG10 GNG4 GOLGB1 GPBP1 GPC1 GPC3 GPC5 GPC6 GPM6B GPR142 GPR149 GPR153 GPR82 GPRC5B GRHL3 GRIN2C GRPR GRTP1 GSDMA GSTO1 GSTT1 GSTZ1 GTSE1 GUCY1A2 GZMA H2AZ1 H3C10 HAPLN3 HAPSTR1 HARS1 HAS2 HAUS1 HAUS8 HCN1 HEBP1 HEBP2 HEG1 HEY1 HGS HIC1 HMBS HMCN1 HMGA1 HMGB1 HMGB2 HMGB3 HMGCR HMGN4 HMMR HNMT HNRNPD HOMER2 HOPX HOXA7 HOXB2 HOXB5 HPF1 HSP90B1 HSPB1 HSPB8 HVCN1 HYLS1 ID1 IFI27L1 IFI6 IFIH1 IFIT5 IFNG IFT172 IGF2BP3 IGFBP4 IL10 IL10RA IL17RD IL18 IL19 IL21R IL2RG IL4I1 IL6 INCENP INHBA INO80D IRF1 ITGA9 ITGB1 ITGB3BP ITGB5 ITIH6 JAG1 JAG2 JAM2 JAM3 JARID2 JCAD JCHAIN JMJD7 JUP KCNA1 KCNAB2 KCNG1 KCNJ6 KCNT1 KCTD15 KCTD17 KDELR3 KIAA0408 KIAA1143 KIAA1549L KIF11 KIF18B KIF1A KIF20A KIF25 KIF9 KIFC1 KIT KLHL14 KLHL18 KMO KMT5C KNSTRN KPNA2 KRT20 KSR1 LAMA1 LAMA2 LAMC1 LAMP3 LAPTM4B LCA5 LCT LDLRAD4 LGMN LHFPL2 LIN7A LMCD1 LMNB1 LMX1B LPAR1 LPAR4 LRCH1 LRGUK LRIF1 LRIG3 LRRC17 LRRC3C LRRFIP2 LRRK2 LRWD1 LSAMP LSS LUM LY96 LYAR LYPD6B LZTS1 MAD2L1 MAD2L1BP MAFA MAN1B1 MANF MAPDA MAPK10 MAPK9 MAPKAPK2 MARCHF7 MATN3 MB21D2 MCAM MCM2 MCM3 MCM5 MCM6 MCM8 MCPH1 MCTP2 MDGA2 ME3 MED13 MEF2C MEGF10 MEI1 MEIS1 MELK METRNL MFAP3L MFSD12 MGAT4A MIF MINDY3 MIPOL1 MIS18A MITD1 MKLN1 MLEC MMP16 MMP2 MMP7 MOV10 MPZL1 MRPL3 MRPL4 MRPL54 MRPL58 MRPS9 MST1 MST1R MSX1 MTAP MTHFD1 MTIF2 MTMR1 MTSS2 MVD MX1 MXD3 MXRA5 MYDGF MYL4 MYLK MYLK2 MYO10 MYO16 MYO18A MYO1C MYO5C MZB1 NAA15 NAA16 NABP1 NALCN NALF2 NCALD NCAPD2 NCAPG NCAPH NCF4 NDC1 NECTIN1 NECTIN3 NEFL NEFM NELL2 NFAT5 NFE2L1 NGFR NHERF2 NHSL1 NID2 NLK NLRC3 NMI NMNAT3 NMRK2 NONO NOP56 NOP58 NOVA1 NR2F2 NR5A2 NRF1 NRG2 NRXN1 NSDHL NSG1 NT5DC3 NT5M NTAN1 NTN4 NTRK2 NUF2 NUP210 NUSAP1 OGFR OGT OLFML1 OPN3 ORC2 ORM1 OSBPL5 OSBPL7 OSMR P2RX1 P2RX6 P3H4 P4HA2 PACSIN3 PALMD PAMR1 PANK1 PARPBP PATL1 PATL2 PAX5 PBK PCDH18 PCDH8 PCDHA2 PCNA PCNT PCSK5 PDE4D PDGFC PDLIM1 PDZRN4 PEF1 PER2 PEX5L PGAM1 PGM5 PHACTR4 PHF19 PIGQ PIK3C2B PIK3R5 PIWIL1 PKP4 PLA2G6 PLBD1 PLCB1 PLD4 PLEKHM1 PLK1 PLK2 PLK4 PLOD2 PLXDC2 PLXNB2 PLXND1 PNLDC1 PODXL POLN POLR2L POPDC1 POU2AF1 PPA1 PPFIA2 PPM1L PPP2R2B PPP2R5D PRIM2 PRKAA2 PRKG1 PROKR2 PRPS2 PRPSAP2 PRR5 PRR7 PRRG3 PRRX2 PRSS12 PSAT1 PSD2 PSIP1 PSPC1 PTBP2 PTGER3 PTPN5 PTPRB PTPRD PTPRF PTPRN2 PTS PTTG2 QRFPR QSOX1 RAB12 RAB24 RAB39B RAB44 RAB4A RACGAP1 RAD23B RAD51 RAD52 RAI14 RAMP3 RASAL1 RASGRP3 RASL11B RAX2 RBFOX3 RBL1 RBPMS2 RCBTB2 RCHY1 REM1 REPS2 RERGL RFC3 RFFL RFX2 RGS2 RGS5 RGS7BP RHBDF1 RHO RHOG RHOJ RIC3 RICTOR RIF1 RIPK2 RNASE4 RNF180 RNF216 RNF38 ROR1 ROR2 RORC RPAP2 RPH3A RRM1 RSPH1 RSRC1 RUBCNL RUNDC3A RUNX1T1 RUNX2 S100A9 SACK1B SALL1 SAMD7 SASS6 SBSPON SCAI SCN2B SCN9A SCNN1D SCUBE2 SDAD1 SDC3 SDHD SDK1 SDK2 SEC11A SEMA3A SEMA3C SEMA3D SEMA7A SEPTIN11 SEPTIN3 SERPINH1 SERPINI1 SESTD1 SETD2 SETD4 SEZ6L SFRP1 SFRP2 SFXN5 SGMS1 SGMS2 SGO1 SHISA2 SHROOM2 SIX1 SKA3 SKIDA1 SLA2 SLBP SLC11A1 SLC12A5 SLC15A2 SLC16A2 SLC18B1 SLC1A2 SLC22A16 SLC27A6 SLC2A12 SLC2A4RG SLC35A4 SLC35F2 SLC35F6 SLC39A13 SLC4A8 SLC52A3 SLC60A1 SLC6A4 SLC7A3 SLC9A1 SLCO4A1 SLIT2 SLITRK5 SMC2 SMIM5 SMO SMOX SNAP25 SNAP91 SNF8 SNN SNPH SNRPE SNTB1 SNX24 SORCS1 SORL1 SOX10 SOX11 SOX13 SOX4 SPARC SPC25 SPDL1 SPHKAP SPOCK3 SPRED2 SPRY2 SPTBN1 SQLE SRPX SRRD ST3GAL5 ST6GALNAC5 ST8SIA1 STAC STAT1 STAT3 STAT5B STK39 STMN1 STON1 STX2 STX7 SUPT3H SURF2 SWAP70 SYNDIG1L SYNPO2 TACR1 TAF7L TANC1 TAPBP TBC1D1 TBC1D4 TBP TBXT TCF15 TCF21 TEAD4 TEC TENT5C TERF1 TES TEX30 TG TGFBR3 THBS1 THBS2 THYN1 TICRR TIMD4 TIMM44 TIMP3 TK1 TKT TLCD5 TLK1 TM6SF1 TM7SF2 TMEM108 TMEM26 TMEM267 TMEM39A TMEM47 TMEM63B TMPO TMPRSS3 TMPRSS6 TMSB15B TNFRSF1B TNFRSF6B TNFRSF8 TNRC6C TOP2A TP53I11 TP73 TPM1 TPM2 TPM4 TRAF5 TRAIP TRANK1 TRAP1 TRAPPC6B TRHDE TRIL TRIM25 TRIM32 TRIP13 TRPC6 TSKU TTC29 TTC31 TTC9 TTLL9 TUBA1A TUBA3E TUBD1 UBA6 UBASH3A UBE2C UBE2QL1 UBL5 UGGT1 UHRF1 UMAD1 UNC13C UNC5D USH1C USP47 USP48 UST VAV2 VEGFC VNN1 VPREB3 VPS37A VSTM4 VWF WDFY2 WDR54 WEE2 WIPI2 WLS WNK2 WNT5A WSCD1 WWC1 WWC2 XCL1 XDH XKR7 YAF2 YARS1 ZAP70 ZBTB46 ZCCHC2 ZDHHC13 ZDHHC20 ZFYVE19 ZMYND11 ZNF414 ZNF423 ZNF438 ZNF462 ZNF692 ZNF711 ZNFX1 ZP1 ZPBP
Column: mmc4.xlsx-INvsNoIN-gene_name

Genes (910): ABCA5 ABCB1 ABCB11 ABCF3 ABI3 ABLIM3 ABTB3 ACAA1 ACOD1 ACP5 ACSBG1 ACTA1 ACTL6A ACVR2B ADA2 ADAM22 ADAMTS18 ADRA2A ADRM1 ADSS2 AFAP1 AFG2B AGFG1 AGR3 AICDA AKAP11 ALAD ALDOC ALPL AMDHD2 AMN1 AMOT ANGPTL2 ANKRD1 ANKRD13B ANKRD16 ANKRD33B ANKRD34B ANKRD55 ANO1 ANO2 ANTXR1 ANXA1 ANXA5 ARF4 ARHGAP11A ARHGAP19 ARHGEF37 ARL1 ARL9 ARRDC1 ARSB ARX ASIC4 ASPA ASPHD2 ASS1 ASTN1 ASXL3 ATG14 ATP10A ATP1B4 ATP2B1 ATP6AP1 ATP6V0D2 ATP6V1G3 ATXN2 AURKA AVEN AVPR1B AZI2 B4GALT1 BAIAP2L1 BAMBI BARD1 BBS7 BCL11A BCL2A1 BCO1 BEST3 BHLHE23 BLK BLNK BMP7 BMPER BOK BRINP2 BRIX1 BTK BUB1 BUB1B C12orf75 C1QB C1QC C1QL2 C1QTNF2 C1QTNF5 C1QTNF8 C8B CA8 CA9 CACNA1C CACNG2 CACNG3 CALB1 CALD1 CALML4 CASP14 CAV1 CAV2 CAVIN4 CBLN4 CBX2 CCL17 CCNA2 CCNB2 CCNB3 CCNF CCR2 CCR5 CD180 CD200R1 CD4 CD40LG CD5 CD79B CD8B CDC123 CDC25A CDC73 CDCA3 CDCA7 CDCA7L CDH19 CDH5 CDHR3 CDKN1A CDKN2A CDKN2B CDKN3 CDON CDR2 CDT1 CDYL2 CEBPA CENPA CENPH CENPK CENPO CENPQ CENPT CENPW CEP120 CEP57L1 CERCAM CERS3 CFD CHADL CHEK1 CHGA CHIC1 CHL1 CHRDL1 CHRNA1 CHRNA4 CHRNA7 CHST15 CHST8 CHTF8 CIP2A CKAP2 CKS1B CLBA1 CLCN5 CLDN1 CLDN12 CLEC3B CLIC4 CLK4 CLRN3 CMTM7 CNMD COBL COL14A1 COL1A2 COL20A1 COL5A1 COL5A2 COLEC10 COLEC12 COPG1 CORO2B COXFA4L3 CPA6 CPE CPXM2 CRACD CREB3 CRKL CRTAP CRYAB CSF2RA CSPG4 CSRP2 CTLA4 CTNNA1 CTSC CTSD CTSS CUBN CXCL12 CXCL8 CXCR4 CYB5R2 CYB5R3 CYBB CYBC1 CYP17A1 CYP4A22 CYP51A1 DALRD3 DAPP1 DBN1 DCDC2 DCK DCN DCPH1 DCTD DDR2 DDRGK1 DEGS1 DEPDC1 DEPDC1B DEPDC7 DGKZ DGUOK DHDH DHFR DHRS11 DIO3 DLG5 DLST DMP1 DNA2 DNAH3 DNAI3 DNAJC5 DNAJC6 DNAJC9 DNASE2B DNM1L DOK3 DONSON DPEP1 DPP7 DPYD DPYSL3 DRD4 DSCC1 DSEL DTL DUSP14 DUT E2F1 E2F7 ECRG4 EDAR EDNRA EFCAB14 EFCAB5 EFHD2 EGFL6 EIF3A EIF5A2 EIPR1 ELAPOR2 ELFN2 ELL2 EMB EMILIN2 EML4 ENKD1 ENOX2 ENPP2 EOMES EPB42 EPHA5 EPSTI1 EPX ERAP1 ERBB4 ERCC6L ERG ESCO2 ETNPPL EVL EXOC1 EXT1 EYA2 EZH2 F2RL2 FABP3 FABP5 FABP7 FAM171A1 FAM193B FAM20A FANCD2 FANCF FANCG FBN2 FBXO32 FEN1 FEZ1 FGF1 FGF9 FHL2 FHL3 FIBIN FKBP10 FKBP11 FKBP15 FKBP1B FOXD3 FRMD5 FRZB FSCN1 FST FSTL3 G0S2 GAB3 GABPB1 GDAP1 GDF9 GFI1 GFPT2 GFRA2 GFRA4 GINS2 GIT2 GJA1 GLA GLB1L2 GLCE GLRX GMNN GNPTAB GOLGB1 GPC1 GPC5 GPC6 GPR171 GPR82 GPX7 GRIN2C GRPR GSDMA GSTA3 GSTO1 GSTT1 GTSE1 GUCY1A2 GUCY2C GZMA H2AZ1 H3C10 HARS1 HAS2 HAUS1 HEBP1 HEBP2 HEPH HERC2 HES4 HGS HIC1 HJURP HMGB1 HMGB2 HMGB3 HMGCR HMGN4 HMMR HMOX1 HNRNPD HNRNPR HNRNPU HOMER2 HOPX HOXA2 HOXB2 HOXB5 HS3ST1 HSD17B11 HSPA2 HSPB1 HSPB7 HSPBP1 HSPD1 HVCN1 IFI27L1 IFIH1 IFIT5 IFITM5 IFNG IFT74 IGF2BP2 IGF2BP3 IGFBP4 IGFBP5 IGSF21 IL10 IL19 IL2RB IL4I1 IL6 IMMT INHBA INSC INTS14 IPO9 IQUB IRF5 IRS2 ISCU ISYNA1 ITGA4 ITGB1 JAM2 JAM3 JCHAIN JMJD6 JMJD7 JUP KCNA3 KCNAB2 KCND2 KCNF1 KCNJ5 KCNJ6 KCNT1 KCTD15 KIAA0408 KIF11 KIF18B KIF1A KIF20A KIF25 KIF4A KIFC1 KIT KIZ KLHDC8B KLHL14 KLRD1 KMT5C KNSTRN KPNA2 KRT19 LAMA1 LAMB1 LAMP3 LAPTM4B LCAT LCT LECT2 LGI2 LGMN LHX1 LIMCH1 LMNB1 LPAR4 LPL LRBA LRIG3 LRRC17 LSAMP LSS LUM LVRN LYG2 LZTS1 MACF1 MAD2L1BP MAFA MAL MANF MAPDA MAPK10 MAPKAPK3 MARCHF7 MB21D2 MBTPS2 MCAM MCM2 MCM3 MCM5 MCM6 MCTP2 MDGA2 ME3 MED13 MED14 MEGF10 MEIS1 MELK MEOX2 MERTK MEX3A MFAP3L MICU1 MINDY3 MIS18A MITF MKLN1 MMP16 MMP2 MMP7 MMP9 MOV10 MPL MPLKIP MPP1 MPPED1 MPZL1 MRPL12 MRPL54 MSMO1 MST1 MSTN MSX1 MTAP MTBP MTIF2 MTNR1B MTSS2 MXD3 MXRA5 MYBL2 MYL4 MYLK2 MYO10 MYO16 MYO1C MYO5C MYSM1 MZB1 NAA15 NAAA NALF2 NBL1 NCAM1 NCAPD2 NCAPG NCAPH NCBP1 NCF4 NDC1 NDP NDST4 NECTIN1 NEFL NGFR NHERF2 NHSL1 NKTR NKX3-2 NLK NMI NMNAT3 NMRK2 NOCT NPAS3 NPBWR1 NPC2 NPL NPY NPY2R NQO1 NR2C1 NR2F2 NRG2 NSDHL NSG1 NT5C3A NT5DC3 NTM NTRK2 NTRK3 NUDT1 NUP155 NUP210 NUSAP1 ODF2L OGT OLFML1 OPRL1 ORC2 ORC4 OSBPL5 OSR1 OTOA OTUD4 P2RX1 P2RY13 P3H4 P4HA2 PAFAH2 PARK7 PARPBP PARVB PASK PATL1 PATL2 PAX5 PBK PCDHGC3 PCGF2 PCNA PDE1C PDE4D PDGFC PDGFRB PDZRN4 PEF1 PER2 PEX5L PHF13 PHF19 PHIP PIGP PIK3R1 PIP5K1B PITPNM1 PIWIL1 PKP2 PKP4 PLA2G7 PLAA PLBD1 PLD4 PLK1 PLK4 PLPP7 PLPPR1 PLRG1 PLS1 PMCH PNLDC1 POGLUT2 POPDC3 POU2AF1 PPFIA2 PPM1E PPM1L PPP1R26 PPP1R9B PPP2CB PRIM2 PRKAA2 PRPS2 PRPSAP2 PRRX2 PRSS12 PSD2 PSIP1 PSMD12 PSPH PTBP2 PTGER3 PTK7 PTPN5 PTPRB PTPRQ PTTG2 QRFPR QSOX1 RAB20 RAB4A RACGAP1 RAD21L1 RAD52 RAMP3 RAPGEF4 RASAL1 RASGEF1C RASGRP3 RAX2 RBFOX3 RBM15 RBPMS2 REM1 RERGL RFC3 RGS2 RGS4 RGS5 RGS7BP RHBDF1 RHO RHOJ RNASE4 RNF38 ROBO2 RPAP1 RRBP1 RRM1 RSAD2 RSPH1 RUNDC3A RUNX2 S100A9 SASS6 SAT1 SATB1 SBSPON SCD5 SCG3 SCN8A SCN9A SCNN1D SCPEP1 SCUBE2 SDK1 SDK2 SEC14L5 SEPTIN11 SEPTIN3 SEPTIN5 SERPINH1 SERPINI1 SESN1 SETD7 SEZ6L SFMBT2 SFN SFRP1 SFRP2 SFXN5 SGCZ SGMS1 SGPL1 SH2D1A SHISA2 SHOC2 SIAH3 SIX1 SKA3 SKIDA1 SLAIN2 SLAMF8 SLBP SLC11A1 SLC16A2 SLC18A2 SLC1A2 SLC20A1 SLC22A16 SLC31A1 SLC31A2 SLC35F6 SLC39A11 SLC60A1 SLC67A2 SLC8B1 SLCO4A1 SLF2 SLX4IP SMC2 SMG1 SMIM3 SMIM5 SNAP25 SNAP91 SNPH SNTB1 SNX24 SOS1 SOX10 SOX11 SPARC SPATA4 SPC25 SPP2 SPRY2 SPTBN1 SQLE SREBF1 SRPX SRSF6 SSH1 SSH2 SSTR1 ST3GAL4 ST6GALNAC4 ST6GALNAC5 ST8SIA1 STAC STAG1 STAT1 STK17A STOML1 STRBP SWAP70 SYNGR1 SYNPO2 SYNPR SYPL1 TAB3 TAC1 TACR1 TAPBP TASL TAT TBCD TCF15 TCF21 TDRD7 TERF1 TGFB2 TGFB3 THBS2 THYN1 TICRR TK1 TKT TLCD5 TM6SF1 TM7SF2 TMED3 TMEM100 TMEM14A TMEM198 TMEM220 TMEM237 TMEM267 TMEM33 TMPO TMPRSS3 TMSB15B TNFRSF1B TNFRSF8 TNFSF13B TNIK TNMD TNRC6C TP53I11 TPCN1 TPM1 TPM2 TRA2B TRAF2 TRAIP TRAP1 TRIL TRIM25 TRIM36 TRIM45 TRMT11 TRPM8 TSC22D1 TSHZ2 TSKU TSSC4 TTC9 TTLL5 TTLL9 TTYH2 TUBA3E TUBB1 TUBB2B UBASH3A UBE2F UBE4B UBL5 UBP1 UHMK1 UHRF1 UNC13B UNC5D UPRT USH1C USP5 USP54 VAV2 VEGFC VNN1 VPREB3 VRK2 VSTM4 WBP1L WDFY2 WEE2 WNK2 WNT5A WSCD1 WWC1 WWOX XCL1 XDH XKR7 ZAP70 ZDHHC20 ZFAND4 ZMAT5 ZNF385C ZNF423 ZNF462 ZNFX1 ZP1
Column: mmc4.xlsx-INvsSUR-gene_name

Genes (45): ABHD2 ADGRL3 AMOT APLNR ARHGAP32 ATG13 C6orf62 CASS4 CDC42EP3 CLDN12 DPP7 ENKD1 ERMN FAM222B FCRL4 GAR1 GNPAT GPR149 GZF1 GZMA HDAC3 IARS1 IFT74 KIFC1 LECT2 LRBA MAN1B1 MPLKIP MYSM1 NDST4 NUF2 PANK1 PCDHA2 PCNT PDXDC1 PSMD12 RNF216 RWDD3 SMYD3 STAG1 STX2 TBC1D5 TMEM126A TTLL5 USP54
Column: mmc4.xlsx-SURvsNoIN-Gene_name

Paper: PMC10140160 (part 2 of 2)
